Paper: PMC11623796
Source: Rummagene, which extracts columns of genes from supplementary tables. Genes are given as human symbols even where the study used another organism, and not in the table's order.

Column: pbio.3002905.s010.docx-0-Antibody
Genes (13): CD19, CD4, CD74, CD80, CD8A, DPP4, FCGR1A, FOXP3, IL10, ITGAE, ITGAX, PTPRC, SELL
